Paper: PMC3691183
Gene lists read by software from the paper's tables and supplementary files (Rummagene). Names were converted to human gene symbols, whatever the organism studied; row order is not kept.

Column: pone.0066733.pdf-5-SYMBOL
Genes (27): EPCAM, TNIP2, CLDN3, BUB1, E2F2, EGFR, RAC1, EFNB2, CCNE2, TNFRSF9, DDR1, CDC42, TNIP1, MUC1, MMP7, CLDN7, CLDN1, DDX1, RIPK4, MAPK13, CCNE1, NTF3, TOP2B, NFKBIB, WDR1, MMP10, SKP2

Column: pone.0066733.s004.xlsx-Table_S1-2-SYMBOL
Caption: CFM-4 treatments. A select subset of these genes is indicated in table 1 (see **Table S1**)  List of CFM-4-regulated genes in Daoy MB cells. (XLSX)  Click here for additional data file
Genes (381): PLEKHF1, POFUT2, VPS35, CCDC9B, AMD1, FTH1, TMEM208, DNAJC9, ABLIM1, MRPL39, KRT19, S100P, CNN3, MSH6, MAL2, MT1H, COX19, LCN2, PARP9, CLDN1, EFNB2, GOLGA2, FBRS, TMEM145, HFE, DMWD, HENMT1, HMOX1, NOP56, MT1G, NUCKS1, LRATD2, BRSK1, REEP5, ZNF627, ATG16L1, LRR1, DDX1, RPS26, STX16, PPP1CC, IFTAP, ALDH3A2, SPOCD1, CDC42, ZMYND11, ENOSF1, GPNMB, FAN1, PRPS2, COL6A2, LXN, ARRDC2, HNRNPM, VPS26A, MT1X, KIF1A, SRSF3, KCTD5, EIF3F, CRTC2, DOCK11, CREB3L3, ZMAT5, STK40, UQCRFS1, OGT, PI3, SLC3A2, LY6E, CLEC2D, NLRP5, THAP12, CHMP1A, PLEKHG1, MRPL36, SCNN1A, CASP3, CDH1, L3HYPDH, IGFL1, DCAF13, AIDA, SAT1, ZSWIM4, PGRMC1, KYNU, TFDP1, KCNK1, MT1E, DUS3L, TIMM9, NOP2, GCSH, ATPAF1, CDK20, RHPN2, EGFR, TUBA4A, PRSS8, CCDC6, TRIP11, GMPPA, EIF4A2, RPS9, KRT81, PPIA, MCM6, ATP1B1, FGFBP1, UBE2D4, MCM7, CALM1, VAMP7, PIP4K2A, ZNF22, CCDC90B, PABPC4, BCL11A, TMEM126B, FGFRL1, MTR, ARHGAP21, HLA-A, SHLD1, FXR2, RCAN1, NFKBIB, TFPT, RIPK4, EML4, ALDH1A3, KCTD3, CCDC167, PYCR1, MMP7, DKK1, TNFRSF9, CD70, KRT7, NQO1, ANKRD9, ESD, CLDN3, MSX1, WDR46, TACSTD2, TRMT1, CSTF3, RAB24, SMG5, SPINT2, MAP7, MAPK13, PTPN14, FBXO11, WRAP73, RUMY4, EEF1D, EFHD1, VTCN1, PLPP2, TSSC4, CCNE1, RRP12, ADRM1, TFIP11, WDR70, RRAD, TMEM222, GAS1, OSGIN1, DECR1, RAC1, SGCE, TOP2B, RGS10, LSM14A, UQCC5, DPP9, IL7R, GPR162, AZGP1, OAZ2, MYL12B, SLPI, KRT17, SERPINA1, TAF15, HMGN1, DPM1, YES1, PANK1, EI24, PRKAB1, RPL7L1, TMEM97, CAPRIN1, CSE1L, JOSD2, SHROOM3, PGM2L1, TUBB3, CHST12, PSMC4, BBX, MSC, CRMP1, S100A8, SLC44A2, SLC1A5, SGTA, PSMG2, NCCRP1, PYCR2, INHBE, ZNHIT6, DENND10, CRTAC1, SYNCRIP, RCN3, PDE5A, OSBPL1A, PAQR7, ELF3, EXOSC8, PTPA, PPP4R1, PPA1, WWC1, SPIN4, SLC29A2, RSRC1, ATP6V1B1, TRIM2, OCRL, HLA-C, GMPS, UBASH3B, RNF145, ARMC5, SLC33A2, TTL, RUNX3, JUN, SLC35H1, EPCAM, RGS16, PKM, SKP2, E2F2, TNIP2, CAV2, CHRNA9, CD163L1, TUBA3E, IMPA2, MT1F, PROM1, KLK5, ZNF217, PLIN4, HMGCS1, GYPC, TFAP2C, RARRES1, CCL5, SLC1A3, SSTR2, ZW10, ISG20, MAPRE3, CD24, TCEAL4, TNIP1, SSNA1, ISOC2, WHR1, RPS29, ARGLU1, MRPL19, NSUN5, CAV1, SHMT2, DDR1, RAB25, TPD52L1, MED8, LAD1, VGF, ZNF503, QPRT, LITAF, PRICKLE1, KRT6B, SERPINA3, AKR1C2, CAP2, MUC1, PCID2, FNBP1L, S100A9, DPH3, MRFAP1, PHIP, GRAMD2B, PLA2G3, MKLN1, PLEKHA2, ADGRE1, DHX38, MITD1, MTERF3, FAM216A, EEF1A2, RBM47, ADGRL2, MAP2K3, BUB1, LAMA5, COL4A2, CLDN7, SUPT5H, SYPL1, LGALS3BP, COL7A1, SNU13, MED27, FLNC, HNRNPA2B1, THOC1, SERPINB8, RPS2, NTF3, SMAD6, RBL2, CYP4X1, WDR1, AUNIP, MBP, STX11, TRIM16, BOLA2, DYNC1I2, PGAM5, PLEKHA1, CETN2, FILIP1L, RPL36, ACSS2, PTHLH, ATP6V0B, GLIPR1, CDC16, PKP4, FASTKD4, MYH10, TMBIM4, MMP10, LONP1, MTMR14, PDK3, S100A4, NDUFS4, PEG10, NFIB, CDK2AP2, THOC7, IL32, RAB11FIP1, CCNE2, KRT5, RWDD1, LOC728392, YWHAZ, ESRRA, MAFG, MDH1, RAB35, BHLHE41, DUSP23
